Source: Rummagene, which extracts columns of genes from supplementary tables. Genes are given as human symbols even where the study used another organism, and not in the table's order.

Genes (14): CCR2, CD68, CD86, CLEC10A, CX3CR1, FCGR3A, HLA-DMA, HLA-DMB, HLA-DPA1, HLA-DRB1, IL10RA, LY86, MPEG1, RNASE6
Column: medi-104-e44088.nxml-Table_2-Gene_symbol

Paper: PMC12419263
